Paper: PMC4155750
Gene lists read by software from the paper's tables and supplementary files (Rummagene). Names were converted to human gene symbols, whatever the organism studied; row order is not kept.

Column: v1.xml-Table_3-PDE
Genes (12): PDE4B PDE7A PDE5A PDE4C PDE3A PDE4D PDE2A PDE8A PDE1C PDE1A PDE4A PDE3B
